Paper: PMC11562765
Source: Rummagene, which extracts columns of genes from supplementary tables. Genes are given as human symbols even where the study used another organism, and not in the table's order.

Column: jop-165-2774.nxml-Table_2-Target
Genes (6): AIF1, CALCRL, FOS, GFAP, TPH2, UCN
